Paper: PMC3429450 (part 2 of 3)
Source: Rummagene, which extracts columns of genes from supplementary tables. Genes are given as human symbols even where the study used another organism, and not in the table's order.

Column: pone.0044228.s006.xls-Table_S2F_Day12-Day00-Gene_Symbol
Genes (1847): A2M AASS ABAT ABCA1 ABHD12B ABRACL ACBD6 ACKR3 ACOT13 ACOT9 ACSL4 ACTA1 ACTG2 ACVR2A ADAM12 ADAM33 ADAMTS1 ADAMTS18 ADAMTS3 ADAMTS9 ADARB1 ADCY2 ADD2 ADGRA2 ADGRG1 ADGRL3 ADGRL4 ADGRV1 ADM AFAP1L2 AFDN AFF3 AFF4 AFP AGAP4 AGO4 AGPAT3 AGPAT4 AGPAT5 AHI1 AHNAK AIG1 AKAP10 AKAP13 AKAP7 AKAP9 AKR1D1 AKT3 ALDH1A1 ALDH1A3 ALDH5A1 ALDH6A1 ALDOA ALG10B ALG9 ALKAL2 ALMS1 ALPK2 ALPK3 AMD1 AMER2 AMIGO2 AMY2B ANAPC1 ANAPC16 ANGPT1 ANGPT2 ANGPTL2 ANK2 ANKRD1 ANKRD10 ANKRD11 ANKRD12 ANKRD36 ANKRD36B ANKRD6 ANKS1A ANOS1 ANP32B ANTXR1 ANXA1 ANXA2 ANXA3 ANXA4 ANXA5 AP4S1 APBB2 APCDD1 APLNR APOA1 APOA2 APOA4 APOB APOBEC3G APOC3 APPBP2 AQP1 AQP3 ARGLU1 ARHGAP28 ARHGAP29 ARHGAP6 ARHGEF3 ARID1A ARID2 ARID5B ARK2C ARL4C ARMC8 ARMCX3 ARNT2 ARRDC3 ARX ASAP1 ASAP2 ASCC3 ASCL1 ASF1A ASH1L ASXL1 ASXL3 ATAD2B ATF7IP ATL3 ATP11A ATP2B1 ATP2B4 ATP5F1C ATP6V0E1 ATP6V1C1 ATP7A ATP7B ATP9A ATRX AUNIP AUTS2 AZIN1 B3GALNT1 B3GNT2 BAALC BACE1 BACH2 BAMBI BAZ2B BBIP1 BBS9 BCAR3 BCAT1 BCCIP BCHE BCKDHB BCL2 BCL6 BDNF BEND4 BEND5 BEND7 BHLHE40 BICD1 BID BIN1 BLOC1S2 BLVRA BLVRB BMAL2 BMI1 BMP4 BMP5 BMPER BMPR1A BMPR1B BMPR2 BNC1 BNC2 BOC BOD1L1 BOK BOLA3 BORCS7 BPNT2 BPTF BRD1 BRD10 BRD8 BST2 BTD BUB1 C14orf132 C16orf89 C17orf58 C1GALT1 C21orf91 C2CD2 C2orf68 C3orf70 C5 C5orf24 CAAP1 CACNA1A CADM1 CADPS CADPS2 CALB1 CALD1 CAMK2N1 CAMTA1 CARD10 CARD8 CASD1 CASK CASZ1 CAV1 CAV2 CAVIN1 CBFA2T2 CBLB CBR1 CBR4 CBX3 CBX4 CBX5 CCAR1 CCDC152 CCDC169 CCDC50 CCDC80 CCL26 CCN1 CCN2 CCNC CCND2 CCNG2 CCNL2 CCNYL1 CD200 CD24 CD2AP CD44 CD47 CD9 CDC37L1 CDC50B CDC6 CDCA7L CDH11 CDH13 CDK13 CDK19 CDK5R1 CDK6 CDKN1A CDKN1B CDKN1C CDKN2A CDON CDS1 CDYL CEBPD CEBPZ CELF3 CELSR2 CEMIP CEMIP2 CENPU CEP162 CEP164 CEP290 CEP41 CEP68 CFAP300 CFAP95 CFLAR CGA CGGBP1 CH25H CHAC2 CHCHD7 CHD1L CHD2 CHD7 CHD9 CHGB CHL1 CHMP4C CHN1 CHST2 CHST7 CHURC1 CINP CITED2 CLASP2 CLC CLCN5 CLDN10 CLDN6 CLEC1B CLIC4 CLIP4 CLK1 CLK4 CLMN CLN8 CMBL CMC1 CNIH4 CNKSR3 CNMD CNN1 CNOT7 CNPY1 CNR1 CNTN2 CNTN4 COA1 COBL COBLL1 COCH COL11A1 COL12A1 COL13A1 COL15A1 COL1A1 COL1A2 COL21A1 COL27A1 COL2A1 COL3A1 COL4A5 COL4A6 COL5A1 COL5A2 COL6A1 COL6A3 COL9A3 COLEC12 COMTD1 COQ2 COQ3 COTL1 COX17 CPED1 CPS1 CPSF6 CPVL CRACD CREB3L2 CREBBP CREBL2 CREBZF CRISPLD2 CRYZL1 CSAD CSRNP3 CTNNA2 CTNND2 CTSB CTSC CTTN CUX1 CUX2 CUZD1 CXCL12 CXCL14 CXCL5 CXCL6 CXCR4 CXXC4 CYB5D1 CYP1A1 CYP1B1 CYP26A1 CYP26B1 CYP27C1 CYP2S1 CYSTM1 DAAM1 DAB2 DACH1 DACT1 DAZAP2 DCLK1 DCLRE1C DCN DCP1A DCPH1 DCT DCUN1D1 DCUN1D5 DCX DDAH1 DDAH2 DDB2 DDHD1 DDIT4L DDR2 DDX17 DDX21 DDX25 DDX5 DDX59 DENND1B DENND5B DENND6A DENR DEPTOR DESI2 DIAPH2 DIP2A DIPK1A DISP1 DKK1 DKK2 DLC1 DLG1 DLGAP4 DLK1 DLL1 DLX1 DLX2 DMD DMKN DMRTA2 DMXL2 DNAAF9 DNAH14 DNAH2 DNAJB6 DNAJC12 DNAJC27 DNALI1 DNER DNMT3B DOCK5 DOK4 DPH3 DPH6 DPP4 DPPA4 DPY19L2 DRAM1 DSC3 DSCC1 DSP DTNA DTX4 DUSP4 DUSP6 DYNC1LI2 EAF2 EBF1 EBF3 EBI3 EDIL3 EDN1 EDNRA EDNRB EEF1A1 EEF1E1 EFHC1 EFNA5 EFNB2 EFNB3 EFS EGFL6 EGFLAM EGLN1 EGLN3 EIF2AK4 EIF4G3 ELAVL1 ELAVL2 ELAVL3 ELL2 ELL3 ELMOD1 ELOVL2 ELOVL7 EMB EMG1 EMP2 EMP3 EMX2 ENC1 ENPP1 ENPP2 ENTPD4 EOGT EOMES EP300 EPAS1 EPB41L4B EPB41L5 EPCAM EPDR1 EPHA1 EPHA3 EPHA4 EPHA7 EPHX3 EPM2AIP1 EPS8L2 EPSTI1 ERBB3 ERBB4 ERICH5 ERVH48-1 ESRP1 ESRP2 ETF1 ETV4 EVL EXOC2 EXOSC3 EXT1 F11R F2RL1 FABP1 FABP3 FABP5 FABP7 FAM110B FAM110C FAM124A FAM13B FAM13C FAM161B FAM162B FAM168A FAM169A FAM20A FAM89A FAR2 FARP1 FAS FAT4 FAXC FBLN1 FBN1 FBN2 FBXL17 FBXL3 FBXO11 FBXO2 FBXO22 FBXO28 FBXW12 FDFT1 FDXR FEZF2 FGA FGB FGF2 FGF9 FGFR1 FGFR2 FGFR3 FGG FHL2 FIBIN FIGN FILIP1 FILIP1L FKBP1A FKBP7 FLRT2 FLRT3 FMN2 FMNL2 FMO1 FMOD FN1 FNBP4 FNDC5 FNIP2 FOSL2 FOXA3 FOXC1 FOXD1 FOXD3 FOXF1 FOXG1 FOXK1 FOXO1 FOXP2 FOXQ1 FRAT2 FREM1 FREM2 FRMD4A FRMD4B FRZB FSD1L FSTL1 FSTL5 FTH1 FUBP1 FUS FXN FXYD5 FYB2 FYN FZD1 FZD10 FZD2 FZD3 FZD5 FZD7 G3BP2 GAB1 GABRA5 GABRB2 GABRB3 GABRP GAD1 GAL GALNT10 GALNT3 GALNT7 GARIN1B GART GAS1 GAS2 GATA3 GATA6 GATC GATM GBE1 GCH1 GCLM GCSH GDF15 GEMIN6 GFRA1 GHR GKAP1 GLB1L3 GLI3 GLIPR1 GLMN GLS2 GLT8D2 GLTP GMDS GNA14 GNAS GNG2 GNPNAT1 GNS GOLGA8A GOLGA8B GPALPP1 GPBP1L1 GPC3 GPC4 GPC6 GPM6A GPR137C GPR143 GPR160 GPR161 GPR176 GPR19 GPRC5C GPX7 GRB14 GREB1 GREM1 GRIA2 GRIP1 GRK5 GRTP1 GSR GSTA1 GSTA4 GSTM3 GTF2E1 GUCA1A GUCY1A1 GUCY1B1 GULP1 H1-0 H2AZ2 HACD1 HACL1 HAND1 HAPLN1 HAS2 HAS3 HAUS2 HCCS HCFC2 HDAC8 HDAC9 HECTD2 HECW2 HERC5 HERC6 HERPUD2 HES1 HES5 HES6 HESX1 HEXB HEY1 HGF HGSNAT HIC2 HIPK2 HLA-B HLA-C HMCN1 HMGCS2 HNMT HNRNPA2B1 HNRNPA3 HNRNPC HNRNPD HNRNPDL HNRNPL HNRNPR HOOK1 HOOK3 HOPX HOXA2 HOXA3 HOXA9 HOXB2 HOXB3 HOXB6 HOXB7 HOXB8 HOXC6 HP1BP3 HPRT1 HS3ST1 HS3ST3B1 HSPA13 HSPA2 HSPA9 HTATIP2 HUNK HYCC1 ICA1 ICA1L ICAM3 ID4 IDO1 IER3 IFI16 IFIT1 IFITM1 IFT81 IGDCC3 IGDCC4 IGFBP3 IGFBP5 IGFBP6 IGFBP7 IGFBPL1 IGSF10 IKBIP IKZF2 IKZF4 IL1A IL6ST IMMP1L INSM1 INTS6L IQCK IRX1 IRX3 IRX5 ISG15 ISL1 ISM1 ITGA4 ITGA8 ITGA9 ITGB1 ITGB6 ITGB8 ITM2A ITM2B ITPR3 ITPRIPL2 JADE2 JAKMIP2 JAM2 JARID2 JAZF1 JCAD JPH1 JUN KANK4 KANSL1 KANSL1L KAT2B KAT6A KATNBL1 KBTBD11 KBTBD6 KBTBD8 KCMF1 KCNC1 KCNG3 KCNK10 KCNN2 KCNS3 KCNT2 KCTD12 KCTD14 KCTD15 KCTD18 KDM2A KDM6A KIAA1549 KIF1B KIFAP3 KLC1 KLF3 KLHDC7A KLHL14 KLHL24 KLHL29 KLHL4 KLHL7 KLKB1 KMT2A KMT2C KMT2E KMT5B KPNA6 KRT19 KRTCAP3 KYNU L1TD1 LACTB LACTB2 LAMA1 LAMB1 LARP1B LARP6 LAYN LBH LCK LCOR LCORL LEF1 LEFTY1 LEPR LGALS1 LGALS3 LGALS8 LGR5 LHX2 LHX9 LIFR LIPG LITAF LIX1 LMCD1 LMNB1 LMO3 LNPEP LNPK LNX1 LONP2 LOX LOXL1 LPAR6 LPIN1 LRAT LRCH2 LRCH3 LRFN5 LRP1B LRP2 LRP4 LRP8 LRRC32 LRRC37A2 LRRFIP1 LRRN3 LRRN4 LSM10 LSM12 LUC7L3 LUM LY6K MAB21L1 MAB21L2 MACF1 MACROH2A1 MAF MAFF MAGED1 MAGEH1 MAL2 MAMDC2 MAML3 MAN1A1 MAP1B MAP2 MAP2K7 MAP3K2 MAP4K4 MAP6 MAP7 MAPK1 MARCKS MARF1 MARVELD3 MATCAP2 MATR3 MAU2 MBD2 MBD6 MBNL2 MBOAT1 MCAM MCC MCFD2 MCTP1 MCU MCUB MDC1 MDK MDM2 MDM4 MECOM MED21 MEF2C MEGF10 MEGF9 MEIS1 MEIS2 MERTK MEST MET METTL21A METTL8 MEX3B MFAP3L MFAP5 MGARP MGP MGST1 MIA3 MIB1 MICA MICB MICU3 MID1 MINDY1 MIS18BP1 MITF MKKS MKLN1 MLLT3 MLXIP MMP16 MMRN1 MN1 MOCOS MORC4 MORF4L2 MOXD1 MPDZ MPPED2 MRAP2 MRC2 MRGPRF MRPL30 MRPL50 MRPS12 MRPS16 MRPS30 MRS2 MSI2 MSL1 MSRB2 MSX1 MSX2 MT1X MTFR2 MTHFD1L MTMR4 MTSS1 MTTP MTURN MTUS1 MUC20 MXRA5 MXRA7 MYL12A MYL9 MYLK3 MYRF MZT2B N4BP2L2 NAA25 NAALAD2 NADK2 NAIP NANOG NANOS1 NAP1L2 NAP1L3 NAP1L5 NAPEPLD NASP NAT1 NAV1 NAV2 NBPF1 NBPF10 NCALD NCAM1 NCKAP5 NCOA1 NCOA6 NDC1 NDNF NDST3 NDUFAF4 NDUFAF7 NDUFS8 NECAB1 NEDD4L NEDD9 NEFL NEFM NEO1 NETO1 NEUROD1 NEXMIF NF1 NFASC NFE2L3 NFIB NHERF1 NHLH1 NHLH2 NHLRC2 NHLRC3 NIBAN1 NID2 NIN NIPBL NKTR NLGN4X NLN NLRP1 NLRP2 NMI NMRK2 NMT2 NMU NNMT NOL4L NOP16 NOPCHAP1 NOTCH1 NOTCH2 NOVA1 NPAS3 NPFFR2 NPNT NPPB NPR3 NPY1R NQO1 NQO2 NR2F1 NR2F2 NR3C1 NRBF2 NRCAM NRDC NREP NRIP3 NRK NRN1 NRP1 NSD2 NSG2 NT5E NTRK2 NTS NUDCD1 NUDT15 NUDT21 NUP35 NXF1 OAT OBSL1 OCIAD1 OCIAD2 OCLN ODAM ODF2 OGA OGFRL1 ONECUT2 OPRK1 OSBPL10 OSGIN2 OTUD6B OXNAD1 OXR1 PABPC1L PABPC4L PABPN1 PAG1 PAICS PAK1IP1 PAK3 PAK5 PAMR1 PAPPA PAPSS2 PAQR5 PAQR8 PARP6 PARPBP PATJ PAWR PAX3 PAX6 PBK PCBP2 PCDH17 PCDH19 PCDH20 PCDH7 PCDH8 PCDH9 PCIF1 PCM1 PCMTD1 PCMTD2 PCNX2 PCSK5 PDCD4 PDCD6 PDE10A PDE1A PDE4C PDGFA PDGFC PDGFRA PDGFRL PDIK1L PDK3 PDK4 PDP1 PDZRN3 PDZRN4 PELI1 PER2 PGAP1 PGF PGK1 PGM5 PHACTR3 PHC1 PHC2 PHF10 PHF2 PHF20 PHF20L1 PHF21B PHLDA1 PHLDA2 PHLDB2 PHYKPL PI4KA PIAS2 PIBF1 PIK3C2A PIK3C2B PIK3R1 PILRB PIM2 PIP4P2 PIPOX PITPNC1 PITX1 PITX2 PKDCC PKIA PKIB PKN2 PKP2 PLA2G7 PLAAT1 PLAAT3 PLAAT5 PLAC8 PLAGL1 PLAT PLAU PLEKHA6 PLEKHG1 PLEKHM3 PLGLB2 PLK2 PLP1 PLPP1 PLPP2 PLPP3 PLPPR4 PLS1 PLSCR1 PLXNA1 PLXNA2 PLXNC1 PMAIP1 PMP22 PNISR PNMA2 PNO1 POGLUT3 POGZ POLI POLK POLR1B POLR1D POLR1F POLR2J2 POLR3G PON2 POPDC3 POSTN POTEM POU3F2 POU4F2 POU5F1B PPA2 PPM1B PPP1R17 PPP2R1B PPP2R2B PPP2R2C PPP2R3C PPP2R5C PPP4R4 PPP6R2 PPP6R3 PPT2 PRDM6 PRDX2 PRDX4 PREX1 PRIM1 PRIM2 PRKAG2 PRKAR2B PRKCE PRKCQ PRKD1 PRMT3 PRNP PROCR PRORP PROS1 PRPS1 PRRC2C PRRX1 PRSS23 PRSS35 PRTG PRUNE2 PSD3 PSMB10 PSMB8 PSMB9 PSMD5 PSME4 PSMG3 PSMG4 PTAR1 PTCH1 PTGIS PTGR3 PTN PTPN13 PTPN21 PTPRD PTPRN2 PTPRO PTRH2 PTX3 PXK PYCARD QKI QNG1 RAB11FIP3 RAB13 RAB18 RAB20 RAB23 RAB3B RAB3IP RABGAP1L RAD54B RAI1 RALA RALGDS RAP1GAP2 RAP2B RAPGEF6 RARRES2 RASEF RASGEF1A RASGRF2 RASGRP2 RASL11B RBBP4 RBBP6 RBIS RBM15 RBM25 RBM5 RBMS3 RBP1 RBP2 RBP4 RBP7 RC3H2 RCOR3 RECK REEP1 RELN RERE RERG REV3L REXO2 RFLNB RFTN2 RFX4 RGCC RGS1 RGS13 RGS17 RGS4 RHOBTB3 RHOU RIMBP2 RIN2 RIOK3 RIPOR2 RIPOR3 RNASEL RNASET2 RNF125 RNF128 RNF138 RNF144A RNF144B ROBO1 ROBO2 RPAIN RPE RPF2 RPL23 RPL35A RPL37 RPL39L RPS20 RPS24 RPS27L RPS6KA3 RRAGD RRAS2 RRM2B RRP15 RSBN1 RSPO2 RSPO3 RSRP1 RSU1 RTN1 RTN4IP1 RUFY3 RUNX1T1 RXYLT1 S100A4 S100A6 S1PR3 SAMD5 SAMHD1 SAMTOR SANBR SAP30L SAT1 SATB1 SAXO6 SBF2 SCAF11 SCAF4 SCD5 SCGB3A2 SCML1 SCN3A SCNN1A SCO1 SCRG1 SCUBE3 SDC2 SDHAF4 SDK1 SDK2 SEH1L SELENOI SELENOP SEMA3C SEMA5A SEMA6A SEMA6D SENP7 SEPHS1 SERPINA1 SERPINE1 SERPINF1 SERPINI1 SERTAD2 SETBP1 SETD1B SFPQ SFT2D1 SFXN1 SGK1 SH2B3 SH3PXD2A SHFL SHISA3 SHOX2 SIK2 SIPA1L2 SIRAL2 SIX1 SKIDA1 SKP2 SLC12A2 SLC16A1 SLC16A10 SLC16A14 SLC16A3 SLC17A6 SLC1A1 SLC1A2 SLC1A3 SLC22A3 SLC22A5 SLC25A27 SLC25A46 SLC2A10 SLC30A9 SLC35D1 SLC35E1 SLC35E2B SLC38A6 SLC39A2 SLC39A8 SLC3A1 SLC40A1 SLC44A1 SLC44A5 SLC4A7 SLC4A8 SLC5A3 SLC66A3 SLC7A11 SLC7A3 SLCO3A1 SLCO4C1 SLF2 SLFN5 SLIRP SLIT2 SLITRK6 SLN SMAD3 SMAD6 SMAD9 SMCO4 SMIM3 SMOC2 SMPDL3A SMPDL3B SMS SMTNL2 SNAI2 SNAP23 SNAP25 SNRPA1 SNRPN SNX1 SOBP SORBS2 SOS1 SOS2 SOX1 SOX10 SOX11 SOX6 SOX9 SP2 SP8 SPAG9 SPC25 SPEN SPG7 SPIN4 SPINK1 SPINT2 SPON1 SPP1 SQSTM1 SRGAP2C SRGAP3 SRRD SRRM2 SRRM4 SRSF4 SRSF8 SSR3 SST ST18 ST3GAL1 ST3GAL6 ST6GAL2 ST6GALNAC3 ST8SIA1 ST8SIA2 ST8SIA4 STAC STAMBPL1 STAT3 STC1 STC2 STEAP1 STEAP2 STEAP3 STK17A STK38 STMN2 STMN4 STOM STON1 STOX2 STX6 SULF1 SUPT7L SWAP70 SYBU SYNE1 SYNGR3 SYNJ1 SYT11 SYT17 SYT4 SYT6 SYTL2 SYTL5 TAC1 TACSTD2 TAF15 TAF4B TAFA5 TAGLN TAGLN2 TAGLN3 TAPT1 TASOR TBC1D32 TBC1D9 TBX3 TCAF1 TCEA1 TCF12 TCF21 TCF4 TDO2 TDRKH TDRP TEAD1 TEAD4 TENM2 TENM4 TENT2 TENT5A TENT5B TENT5C TERF1 TERF2IP TES TET2 TET3 TEX14 TFAP2A TFAP2B TFB1M TFDP2 TFF1 TFPI TFPI2 TFRC TGFBI TGFBR1 TGFBR3 TGIF1 THAP2 THBD THSD7A THSD7B THUMPD3 THY1 TIGAR TIMM8A TIMP4 TIPIN TJP2 TKT TKTL1 TLCD1 TLN2 TM2D2 TM4SF1 TM4SF18 TM7SF3 TMED5 TMEFF2 TMEM100 TMEM131 TMEM132B TMEM132C TMEM163 TMEM169 TMEM170B TMEM263 TMEM267 TMEM40 TMEM64 TMEM88 TMF1 TMOD2 TMT1A TMTC2 TMX1 TNFAIP3 TNFAIP6 TNFRSF10A TNFRSF10D TNFRSF12A TNFRSF19 TNFRSF21 TNFSF9 TNNI3 TNNT1 TNRC18 TNS1 TOM1L1 TOP6BL TOX3 TPBG TPD52 TPM2 TPMT TPST1 TPST2 TRA2A TRIAP1 TRIB1 TRIM22 TRIM33 TRIM52 TRIML2 TRMT13 TRMT9B TRNP1 TRO TRPC4 TRPS1 TSC22D1 TSC22D2 TSHZ1 TSPAN18 TSPAN2 TTC28 TTC3 TTR TTYH1 TUBB2A TXN TXNDC17 TXNDC9 TXNRD1 TXNRD2 TYRP1 U2AF1 UBE2D3 UBE3B UBR3 UBR5 UCHL1 UGCG UGGT2 UGP2 UGT2B28 UGT8 ULK2 UNC5C UNC5D UNK UPP1 UQCRC2 USO1 USP28 USP30 USP32 USP34 USP42 USP44 USP47 USP53 UTP15 UVSSA UXS1 VASH2 VAT1L VCAM1 VCAN VCL VEGFA VEGFC VEZF1 VGLL3 VLDLR VOPP1 VPS13B VPS13C VPS54 VRTN VSNL1 VTCN1 WDHD1 WDR12 WDR13 WDR17 WDR33 WIF1 WIPF1 WLS WNT3 WNT5A WNT5B WSB1 WWTR1 XPO1 XPR1 XRCC5 XRN1 XTBD1 YAF2 YAP1 YBX3 YPEL1 ZBTB10 ZBTB18 ZBTB20 ZBTB3 ZBTB35 ZBTB41 ZC2HC1A ZC3H12C ZC3H7B ZC3HAV1L ZCCHC10 ZCCHC14 ZCCHC17 ZCCHC24 ZCCHC7 ZDHHC11 ZEB1 ZEB2 ZFHX3 ZFHX4 ZFP36L1 ZFP42 ZFPM2 ZFYVE16 ZHX1 ZIC1 ZIK1 ZKSCAN1 ZMAT1 ZMIZ1 ZMYM2 ZMYM5 ZNF101 ZNF114 ZNF117 ZNF134 ZNF140 ZNF160 ZNF165 ZNF207 ZNF25 ZNF256 ZNF302 ZNF37A ZNF398 ZNF436 ZNF451 ZNF503 ZNF514 ZNF516 ZNF518A ZNF518B ZNF521 ZNF529 ZNF561 ZNF57 ZNF611 ZNF618 ZNF638 ZNF641 ZNF652 ZNF664 ZNF703 ZNF706 ZNF709 ZNF711 ZNF785 ZNF789 ZNF814 ZNF83 ZNF84 ZNF862 ZNF91 ZNRD2 ZSCAN10 ZSWIM6 ZWILCH ZXDC

Column: pone.0044228.s006.xls-Table_S2G_Day15-Day00-Gene_Symbol
Genes (2388): A1BG AADAT AASS ABAT ABCA1 ABCB7 ABCC5 ABHD12B ABHD3 ABI2 ABRACL ACBD6 ACKR3 ACOT13 ACOT9 ACOX2 ACSL4 ACTA1 ACTG2 ACTN1 ACVR2A ACVR2B ADAM12 ADAM33 ADAMTS1 ADAMTS18 ADAMTS3 ADAMTS9 ADCY2 ADCYAP1 ADGRA2 ADGRB3 ADGRG1 ADGRL3 ADGRL4 ADGRV1 ADK ADM ADNP ADSL AFDN AFF3 AFF4 AGAP4 AGO4 AGPAT3 AGPAT4 AHI1 AIG1 AKAP1 AKAP10 AKAP11 AKAP13 AKAP7 AKAP9 AKIRIN1 AKT3 ALDH1A1 ALDH1A3 ALDH5A1 ALDH6A1 ALDOA ALG1 ALG10B ALG13 ALG6 ALG9 ALKAL2 ALMS1 AMD1 AMER2 AMIGO2 AMPH AMY2B ANAPC1 ANAPC10 ANAPC16 ANGPT1 ANGPT2 ANGPTL2 ANK2 ANKFY1 ANKRD1 ANKRD10 ANKRD11 ANKRD12 ANKRD36 ANKRD36B ANKRD39 ANKRD6 ANP32B ANTXR1 ANXA1 ANXA2 ANXA3 ANXA4 ANXA5 ANXA7 AP4S1 APBA2 APBB2 APCDD1 APLNR APOA1 APOA2 APOB APOBEC3B APPBP2 AQP1 ARAP2 ARB2A AREG ARF3 ARGLU1 ARHGAP18 ARHGAP21 ARHGAP28 ARHGAP29 ARHGAP32 ARHGAP35 ARHGAP6 ARHGEF12 ARHGEF7 ARID1A ARID2 ARID4A ARID4B ARID5B ARK2C ARL1 ARL17B ARL4C ARMC8 ARMCX3 ARNT2 ARRDC3 ARX ASAP1 ASAP2 ASCC3 ASCL1 ASF1A ASH1L ASS1 ASTN1 ASXL1 ASXL3 ATAD2 ATAD2B ATF7 ATF7IP ATG10 ATG12 ATG5 ATL3 ATP11A ATP23 ATP2B1 ATP2B4 ATP5MG ATP6V0E1 ATP6V1C1 ATP6V1E1 ATP7A ATP7B ATP8B1 ATP9A ATRN ATRX ATXN1 ATXN7 AUNIP AUTS2 AVL9 AXL AZIN1 B3GALNT1 B3GNT2 B3GNT5 B4GALT4 BAALC BACE1 BACH2 BAG2 BAX BAZ1A BAZ2B BBIP1 BBS2 BBS9 BCAT1 BCCIP BCHE BCKDHB BCL11A BCL2 BCL7A BDNF BEND4 BEND7 BHLHE22 BICD1 BID BKGD BLOC1S2 BLVRA BLVRB BMAL2 BMI1 BMP5 BMPER BMPR1A BMPR1B BMPR2 BNC2 BNIP3L BOC BOD1L1 BOK BOLA2 BOLA3 BORA BORCS7 BPNT2 BPTF BRD1 BRD10 BRD8 BTD BTG1 C14orf132 C16orf89 C17orf58 C1GALT1 C1orf115 C21orf91 C2orf68 C3orf38 C3orf70 C4orf46 C5 C5orf24 CAAP1 CACHD1 CADM1 CADPS CADPS2 CALB1 CALCB CALD1 CAMK2N1 CAMSAP1 CAMTA1 CAPG CARD10 CARD8 CASD1 CASK CASP3 CASP8 CASZ1 CAV1 CAV2 CAVIN1 CAVIN3 CAVIN4 CBFA2T2 CBLB CBR1 CBR4 CBX3 CBX4 CBX5 CCAR1 CCDC14 CCDC152 CCDC169 CCDC50 CCL26 CCN1 CCN2 CCNC CCND2 CCNG2 CCNI CCNL2 CCNYL1 CD109 CD24 CD2AP CD44 CD58 CD59 CD9 CDC14B CDC37L1 CDC42 CDC42EP3 CDC42EP4 CDC42EP5 CDC50B CDC6 CDCA2 CDCA7L CDH11 CDH13 CDK13 CDK19 CDK5R1 CDK6 CDK7 CDKL3 CDKN1A CDKN1B CDKN1C CDKN2A CDON CDR2 CDS1 CDYL CEBPD CEBPZ CELF3 CELF4 CELF5 CELSR2 CEMIP2 CENPF CENPN CENPU CENPW CEP164 CEP290 CEP41 CEP68 CEP85L CEP97 CFAP300 CFAP95 CFLAR CGA CGGBP1 CH25H CHAC2 CHCHD7 CHD1L CHD2 CHD6 CHD7 CHD9 CHEK1 CHL1 CHMP2B CHMP4C CHN2 CHST2 CHST7 CHST9 CHURC1 CIMAP3 CINP CISD1 CKB CLASP1 CLASP2 CLC CLCC1 CLCN5 CLDN10 CLDN6 CLHC1 CLIC4 CLIP4 CLK1 CLK4 CLMB CLMN CLN8 CMAS CMBL CMC1 CMC4 CNFN CNIH4 CNKSR3 CNMD CNN1 CNOT6 CNOT7 CNPY1 CNR1 CNTN2 CNTN4 COA1 COA4 COBL COBLL1 COCH COL11A1 COL12A1 COL15A1 COL1A1 COL1A2 COL21A1 COL27A1 COL2A1 COL3A1 COL4A2 COL4A5 COL4A6 COL5A1 COL5A2 COL6A1 COL6A3 COL9A3 COLEC12 COMTD1 COQ2 COQ3 CORO2A COTL1 COX14 COX17 COX7C CPED1 CPS1 CPSF6 CPVL CRABP1 CRACD CRAMP1 CREB3L2 CREBBP CREBL2 CREBZF CREM CRISPLD2 CRTC3 CRYZL1 CSAD CSNK1A1 CSRNP3 CSTPP1 CTDSPL CTH CTNNA2 CTNND2 CTSC CTSV CTTN CUTC CUX1 CUX2 CXCL14 CXCL5 CXCL6 CXCR4 CXXC4 CYP1A1 CYP1B1 CYP26B1 CYP27C1 CYP2S1 CYSTM1 CYTH2 DAAM1 DACH1 DACT1 DAZAP2 DBT DCAF5 DCAF7 DCHS1 DCLK1 DCLRE1C DCN DCP1A DCP2 DCPH1 DCT DCUN1D1 DCUN1D5 DCX DDA1 DDAH1 DDAH2 DDB2 DDHD1 DDIT4L DDR1 DDR2 DDT DDX17 DDX21 DDX25 DDX5 DDX50 DDX59 DEF8 DEGS1 DENND1B DENND5B DENND6A DENR DEPDC7 DESI2 DHFR DIAPH2 DIAPH3 DICER1 DIP2A DIP2B DIP2C DIPK1A DISP1 DKK1 DKK2 DLAT DLG1 DLGAP4 DLK1 DLL1 DLX1 DLX2 DMAC2L DMD DMKN DMXL2 DNAAF9 DNAH14 DNAJA2 DNAJB6 DNAJC19 DNAJC27 DNAJC7 DNAJC8 DNALI1 DNER DNMT3B DOCK5 DOK5 DPH3 DPH5 DPH6 DPPA4 DPY19L2 DPYSL2 DPYSL4 DPYSL5 DR1 DRAM1 DRAXIN DSC3 DSCC1 DSP DSTN DTNA DTWD1 DTX3L DTX4 DUSP14 DUSP23 DUSP4 DUSP5 DVL3 DYNC1H1 DYNC1LI2 EAF2 EARS2 EBF1 EBF3 EBI3 ECD ECSCR EDIL3 EDN1 EDNRB EEF1A1 EEF1E1 EFHC1 EFNA5 EFNB2 EFNB3 EFR3A EFS EGFL6 EGLN1 EGLN3 EHD4 EIF2AK4 EIF3C EIF4E2 EIF4G3 ELAVL1 ELAVL3 ELL2 ELL3 ELMOD1 ELMOD2 ELOC ELOVL2 ELOVL7 EMB EMG1 EMP2 EMP3 EMX2 EN2 ENAH ENC1 ENPP1 ENPP2 ENTPD4 EOGT EOMES EP300 EPAS1 EPB41 EPB41L4A EPB41L4B EPB41L5 EPCAM EPDR1 EPHA1 EPHA3 EPHA4 EPHB1 EPHX3 EPM2AIP1 EPS8L2 EPSTI1 ERBB4 ERBIN ERCC1 ERCC6L ERICH5 ESRP1 ESRP2 ESRRG ETF1 ETV4 EVI5 EVL EWSR1 EXOC2 EXOSC1 EXOSC3 EXOSC6 EXT1 EZR F11R F2RL1 FABP1 FABP3 FABP5 FABP7 FAM110B FAM110C FAM117B FAM124A FAM13B FAM13C FAM161B FAM162A FAM162B FAM168A FAM169A FAM193A FAM20A FAM89A FAR2 FARP1 FAS FAT3 FAT4 FBLN1 FBN2 FBRSL1 FBXL17 FBXL3 FBXO11 FBXO22 FBXO28 FBXW12 FCHSD2 FDFT1 FDXR FEZ1 FGB FGF2 FGF9 FGFR1 FGFR2 FGFR3 FGG FHL2 FIBIN FIGN FILIP1L FIRRM FKBP1A FKBP7 FKBP9 FLRT2 FLRT3 FMN2 FMNL2 FMO1 FN1 FNBP1 FNBP4 FNDC3A FNDC5 FNIP2 FOSL2 FOXA3 FOXC1 FOXD1 FOXD3 FOXG1 FOXK1 FOXO1 FOXO3 FOXP1 FOXP2 FOXQ1 FRAT2 FREM1 FREM2 FRMD4A FRMD4B FRZB FSD1L FSTL1 FSTL5 FTH1 FUBP1 FUOM FUS FUT9 FXN FXYD5 FYB2 FYN FZD1 FZD10 FZD2 FZD3 FZD5 G3BP2 GAB1 GABARAPL1 GABRA5 GABRB2 GABRB3 GABRP GAD1 GADD45GIP1 GAL GALNT16 GALNT3 GARIN1B GART GAS1 GAS2 GASK1B GATA3 GATA6 GATAD2B GATC GATM GBE1 GCA GCH1 GCHFR GCLC GCLM GCNT2 GCSH GDF15 GDPD1 GEMIN6 GFER GFM1 GFRA1 GHR GKAP1 GLB1L3 GLCCI1 GLI2 GLI3 GLIPR1 GLIS2 GLMN GLRX3 GLS2 GLTP GMDS GMFB GNA14 GNAS GNG2 GNG3 GNG4 GNPNAT1 GNS GOLGA4 GOLGA8A GOLGA8B GOLPH3L GOLT1B GPBP1L1 GPC2 GPC4 GPM6A GPN3 GPR137C GPR143 GPR160 GPR161 GPR176 GPR19 GPSM2 GPX1 GPX8 GRAMD2B GRB10 GRB14 GREB1 GREB1L GREM1 GRIA2 GRIP1 GRK5 GRPEL1 GRPR GRTP1 GSK3B GSR GSTA4 GSTM3 GSTO2 GTF2E1 GUCA1A GUCY1A1 GUCY1B1 GULP1 H1-0 H1-10 H2AZ2 H2BC12 H2BC21 HACD1 HACL1 HAND1 HAPLN1 HAS2 HAS3 HAUS2 HCCS HCFC2 HDAC4 HDAC8 HDAC9 HECA HECTD1 HECTD2 HECTD4 HECW2 HELZ HERC1 HERC2 HERC5 HES4 HES5 HES6 HESX1 HEXB HEY1 HEY2 HGF HGSNAT HIC2 HIPK2 HLA-B HLA-C HMCN1 HMOX1 HNMT HNRNPA0 HNRNPA2B1 HNRNPA3 HNRNPC HNRNPD HNRNPDL HNRNPH3 HNRNPL HNRNPR HOOK1 HOOK3 HOPX HOXA10 HOXA2 HOXA3 HOXA9 HOXB2 HOXB3 HOXB6 HOXB7 HOXC6 HP1BP3 HPRT1 HS3ST1 HS3ST3B1 HSPA13 HSPA2 HSPA4 HTATIP2 HUNK HYCC1 ICA1 ICA1L ICAM3 ID2 ID4 IDE IDO1 IER3 IFI16 IFI30 IFIT5 IFITM1 IFNAR2 IFT25 IFT80 IFT81 IGDCC3 IGDCC4 IGFBP3 IGFBP5 IGFBP6 IGFBP7 IGFBPL1 IKBIP IKZF2 IKZF4 IL11RA IL1A IL4R IL6ST IMMP1L IMP4 IMPACT INA INF2 ING5 INHBE INPP5E INSM1 INTS6L INTS7 IPO11 IPO9 IQGAP1 IQGAP2 IRAK1BP1 IRX1 IRX3 IRX5 ISCA1 ISG15 ISL1 ISM1 ISOC2 ITGA6 ITGA8 ITGA9 ITGB1 ITGB5 ITGB6 ITGB8 ITM2A ITPR3 ITPRID2 ITPRIPL2 JADE1 JADE2 JAG1 JAKMIP2 JAM2 JARID2 JAZF1 JCAD JPH1 JUN KANK4 KANSL1 KANSL1L KANSL3 KAT2B KAT6A KAT6B KATNBL1 KBTBD11 KBTBD6 KBTBD8 KCMF1 KCNC1 KCNG3 KCNH8 KCNK10 KCNS3 KCNT2 KCTD12 KCTD14 KCTD15 KCTD18 KDM2A KDM6A KIAA1549 KIDINS220 KIF1B KIF3A KIF5B KIF5C KIFAP3 KIRREL2 KLC1 KLF12 KLF3 KLHDC10 KLHDC7A KLHL1 KLHL14 KLHL24 KLHL29 KLHL35 KLHL4 KLHL7 KLHL8 KLKB1 KMT2A KMT2C KMT2E KMT5B KPNA6 KRTCAP3 KYNU L1TD1 LACTB LACTB2 LAMA1 LAMB1 LAMP2 LAMP5 LAMTOR4 LARP1B LARP6 LBH LCK LCOR LCORL LEF1 LEFTY1 LGALS1 LGALS8 LGR5 LHFPL6 LHX2 LHX9 LIFR LIMCH1 LIN28A LIPA LIPG LITAF LIX1 LIX1L LMLN LMNB1 LMO3 LNPEP LNPK LNX1 LONP2 LONRF2 LPAR1 LPGAT1 LPIN1 LPP LRAT LRCH2 LRCH3 LRFN5 LRIG1 LRP11 LRP1B LRP2 LRP4 LRRC37A2 LRRC4C LRRFIP1 LRRN3 LRRTM2 LSM10 LSM12 LSM5 LSR LTAP1 LUC7L3 LUM LY6K LYN MAB21L1 MAB21L2 MACF1 MACROH2A1 MACROH2A2 MAD2L2 MAF MAFB MAFF MAGED1 MAGEH1 MAGI1 MAGI3 MAK16 MAL2 MALSU1 MAMDC2 MAML3 MAN1A1 MAN2A1 MAP1B MAP1LC3B MAP2 MAP2K7 MAP3K2 MAP4 MAP4K4 MAP6 MAP7 MAPK1 MAPK10 MAPK13 MAPKAP1 MARCKS MARF1 MARK1 MARVELD2 MARVELD3 MATCAP1 MATCAP2 MATR3 MAU2 MBD2 MBD6 MBNL1 MBNL2 MBOAT1 MBOAT2 MBP MCAM MCC MCFD2 MCPH1 MCTP1 MCU MCUB MCUR1 MDC1 MDM2 MDM4 MDP1 ME1 MECOM MED21 MED6 MED7 MEGF10 MEGF9 MEIS1 MEIS2 MEST MET METTL21A METTL23 METTL8 MEX3A MEX3B MFAP3L MFAP5 MGARP MGP MGST1 MIA3 MIB1 MICB MICU3 MID1 MIMS1 MINDY1 MIS18BP1 MITF MIX23 MKI67 MKKS MKLN1 MKRN1 MLLT10 MLLT3 MLXIP MMP16 MMRN1 MN1 MOCOS MORC4 MORF4L2 MOSPD1 MOXD1 MPDZ MPPED2 MRAP2 MRC2 MREG MRGPRF MRPL13 MRPL15 MRPL17 MRPL19 MRPL21 MRPL30 MRPL32 MRPL34 MRPL42 MRPL43 MRPL50 MRPL52 MRPS12 MRPS15 MRPS16 MRPS23 MRPS30 MRS2 MSANTD2 MSI2 MSL1 MSRB2 MSX1 MSX2 MT1F MT1H MT1X MTA3 MTCH2 MTFR2 MTHFD1L MTHFD2 MTHFS MTMR4 MTR MTSS1 MTTP MTURN MTUS1 MUC20 MVB12B MXD1 MXI1 MXRA5 MYCBP MYL12A MYL12B MYL7 MYL9 MYO5A MYRF MYT1 MZF1 MZT2B N4BP2L2 NAA15 NAA25 NAALAD2 NABP1 NADK2 NADSYN1 NAIP NANOG NANOS1 NAP1L3 NAP1L5 NAPEPLD NAPG NASP NAT1 NAV1 NAV2 NBEA NBPF1 NBPF10 NCALD NCAM1 NCAN NCKAP5 NCOA1 NCOA6 NDC1 NDNF NDST3 NDUFA9 NDUFAF4 NDUFAF6 NDUFAF7 NDUFS8 NDUFV3 NEBL NECAB1 NEDD4L NEDD9 NEFL NEFM NEO1 NES NETO1 NEUROD1 NEXMIF NF1 NFASC NFATC2IP NFE2L3 NFIA NFYA NHLH1 NHLH2 NHLRC2 NHLRC3 NHS NHSL1 NIBAN1 NID2 NIFK NIN NINL NIP7 NIPBL NKTR NLGN4X NLN NLRP1 NLRP2 NMI NMRK2 NMT1 NMT2 NMU NNMT NOL4L NOP10 NOP16 NOPCHAP1 NOTCH1 NOTCH2 NOVA1 NPAS3 NPC2 NPFFR2 NPM1 NPNT NPPB NPR3 NQO1 NQO2 NR2C2 NR2F1 NR2F2 NR3C1 NR4A2 NRBF2 NRCAM NRDC NREP NRIP3 NRK NRN1 NRP1 NRXN1 NRXN3 NSD2 NSG2 NT5DC1 NT5E NTMT1 NTPCR NTRK2 NTRK3 NTS NUDCD1 NUDCD2 NUDT1 NUDT15 NUDT21 NUP153 NUP155 NUP37 NXF1 OAT OBSL1 OCIAD1 OCIAD2 OCLN ODF2 OGA OGFOD1 OGFRL1 OGT ONECUT2 OPCML OPHN1 OPRK1 ORAI2 ORC2 ORC5 OSBPL10 OSGIN2 OSTF1 OTUD6B OTX2 OXNAD1 OXR1 PAAF1 PABPC1L PABPC4L PABPN1 PAFAH1B1 PAG1 PAICS PAK1IP1 PAK2 PAK3 PAK5 PANK2 PAPOLA PAPPA PAPSS2 PAQR5 PARP11 PARP6 PARPBP PATJ PAWR PAX3 PAX6 PAX7 PAXBP1 PBK PBRM1 PBX1 PBX3 PCBP2 PCDH17 PCDH19 PCDH20 PCDH7 PCDH8 PCDH9 PCED1A PCGF3 PCIF1 PCM1 PCMTD1 PCNX1 PCNX2 PCOLCE PCSK5 PDCD10 PDCD2L PDCD4 PDCD6 PDE10A PDE1A PDE4C PDE4DIP PDE7A PDGFA PDGFC PDGFRA PDGFRL PDHB PDIK1L PDK1 PDK3 PDK4 PDLIM1 PDLIM5 PDP1 PDS5B PDZRN3 PDZRN4 PEG10 PELI1 PELO PER2 PERP PEX13 PEX7 PFKP PGAP1 PGF PGK1 PGM5 PHACTR3 PHB1 PHC1 PHC2 PHC3 PHF10 PHF19 PHF2 PHF20 PHF20L1 PHF21B PHLDA1 PHLDA2 PHLDB2 PHOX2B PHYKPL PI4KA PIAS2 PIGM PIK3C2A PIK3C2B PIK3R1 PILRB PIM2 PINX1 PIP4P2 PIPOX PITPNC1 PITX2 PKIA PKIB PKN2 PLA2G12A PLA2G7 PLAAT1 PLAAT3 PLAAT5 PLAC8 PLAGL1 PLAT PLAU PLEKHA6 PLEKHG1 PLEKHM3 PLGLB2 PLK2 PLP1 PLPP1 PLPP3 PLPPR4 PLS1 PLSCR1 PLXDC2 PLXNA1 PLXNA2 PLXNC1 PMAIP1 PMM2 PNISR PNMA1 PNMA2 PNO1 PNPLA4 PODXL POGZ POLI POLK POLR1B POLR1D POLR1F POLR2J2 POLR3G POLR3K PON2 POP5 POPDC3 POSTN POTEM POU3F2 POU4F2 POU5F1B PPA2 PPFIA2 PPL PPM1B PPP1R14A PPP1R1A PPP1R2 PPP1R9A PPP2R1B PPP2R2B PPP2R2C PPP2R3C PPP2R5C PPP4R4 PPP6C PPP6R2 PPP6R3 PPT2 PRDM13 PRDM2 PRDX1 PRDX2 PRDX4 PRIM1 PRIM2 PRKAG2 PRKAR2B PRKCQ PRKD1 PRMT3 PRNP PROCR PRORP PROS1 PRPS1 PRR11 PRRC2C PRRT2 PRRX1 PRSS23 PRSS35 PRTG PRUNE2 PRXL2C PSD3 PSMA5 PSMB10 PSMB8 PSMB9 PSMD12 PSMD5 PSME4 PSMG3 PSMG4 PSPH PTAR1 PTBP2 PTBP3 PTCH1 PTEN PTER PTGR3 PTN PTPMT1 PTPN13 PTPN2 PTPN21 PTPRD PTPRN2 PTPRO PTPRS PTRH2 PTX3 PURB PURG PYCARD PYGL QKI QNG1 QRSL1 RAB11FIP1 RAB11FIP3 RAB13 RAB18 RAB20 RAB22A RAB31 RAB33A RAB34 RAB38 RAB3B RAB8B RAB9A RABGAP1 RABGAP1L RAD18 RAD51 RAD54B RAF1 RAI1 RALA RALGAPA2 RALGDS RALYL RAP1GAP2 RAP2B RAPGEF2 RAPGEF5 RAPGEF6 RAPH1 RARRES2 RASAL2 RASEF RASGEF1A RASGRF2 RASGRP2 RASL11B RASSF2 RB1 RBBP4 RBBP6 RBIS RBM15 RBM25 RBM33 RBM41 RBM47 RBM4B RBM5 RBMS3 RBP7 RBPMS RC3H2 RCBTB2 RCOR3 RDH10 RECK REEP1 REEP5 RELN REN RERE RERG RETREG1 REV3L REXO2 RFLNB RFTN2 RFX4 RGCC RGMB RGS1 RGS10 RGS13 RGS20 RGS4 RGS5 RHOBTB3 RHOU RIN2 RIOK3 RIPOR2 RIPOR3 RIT1 RLIG1 RMDN1 RNASEL RNASET2 RNF125 RNF14 RNF141 RNF144A RNF144B RNF145 RNF150 ROBO1 ROBO2 ROBO3 ROR1 RPA3 RPAIN RPE RPF2 RPL22L1 RPL23 RPL31 RPL35A RPL37 RPL39L RPP40 RPRM RPS20 RPS24 RPS27L RRAS2 RRM2B RRP15 RRP36 RSBN1 RSBN1L RSPO2 RSPO3 RSRP1 RSU1 RTL6 RTN1 RTN4 RTN4IP1 RUFY3 RUNX1T1 RXYLT1 S100A4 S100A6 S1PR3 SAFB SAMD4B SAMD5 SAMHD1 SAMTOR SANBR SAP30L SAR1A SAR1B SAT1 SATB1 SATB2 SAXO6 SBF2 SBK1 SCAF11 SCAF4 SCAPER SCD5 SCGB3A2 SCML1 SCN3A SCNN1A SCO1 SCRIB SCUBE3 SDC2 SDHAF4 SDHB SDHD SDK1 SDK2 SEC16A SEC22C SEC62 SEH1L SELENOI SELENOP SEMA5A SEMA6D SENP7 SENP8 SEPHS1 SERP1 SERPINE1 SERPINI1 SERTAD2 SERTAD4 SESN1 SESTD1 SETBP1 SETD1B SETD9 SEZ6L SFPQ SFT2D1 SFXN1 SGK1 SH2B3 SH3PXD2A SHC1 SHFL SHLD2 SHOX2 SIGIRR SIK2 SIPA1L2 SIRAL1 SIRAL2 SIRT5 SIX1 SKA2 SKIDA1 SKP2 SLC12A2 SLC12A8 SLC16A1 SLC16A10 SLC16A14 SLC17A6 SLC1A1 SLC1A2 SLC1A3 SLC20A1 SLC22A3 SLC25A16 SLC25A27 SLC25A30 SLC25A46 SLC27A2 SLC2A10 SLC2A3 SLC30A1 SLC30A9 SLC35D1 SLC35E1 SLC35E2B SLC35F1 SLC38A6 SLC39A14 SLC39A6 SLC39A8 SLC40A1 SLC44A1 SLC44A5 SLC4A5 SLC5A3 SLC66A3 SLC6A16 SLC7A11 SLC7A3 SLCO3A1 SLCO4C1 SLF2 SLFN5 SLIRP SLIT2 SLITRK4 SLITRK6 SLN SMAD3 SMAD4 SMAD9 SMAGP SMARCA4 SMARCC2 SMARCD3 SMCO4 SMIM3 SMOC2 SMPDL3A SMPDL3B SMS SNAI2 SNAP23 SNAP25 SNAP91 SNCAIP SNRPA1 SNX1 SNX10 SNX25 SNX5 SOBP SOCS7 SON SORCS1 SOS1 SOS2 SOX1 SOX10 SOX11 SOX3 SOX4 SOX6 SOX9 SP2 SP3 SP8 SPAG9 SPAST SPC25 SPCS3 SPEN SPG11 SPG21 SPG7 SPINK1 SPINT2 SPOCK3 SPON1 SPOP SPP1 SPSB2 SPTLC2 SPTSSA SQSTM1 SRD5A3 SREK1 SRGAP2C SRGAP3 SRRD SRRM2 SRRM4 SRSF12 SRSF4 SS18L1 SSBP2 SSR3 SST ST18 ST6GAL2 ST8SIA1 ST8SIA2 ST8SIA4 STAC STC1 STC2 STEAP1 STEAP2 STEAP3 STK17A STK36 STK38 STMN2 STMN4 STON1 STOX2 STX3 STX6 STXBP6 SUGP2 SULF1 SUPT7L SWAP70 SWI5 SYBU SYNE1 SYNE2 SYNGR1 SYNGR3 SYNJ1 SYNJ2 SYNPO2 SYPL1 SYT11 SYT17 SYT4 SYT6 SYTL2 TACSTD2 TAF15 TAF4B TAFA5 TAGLN TAGLN2 TAGLN3 TAOK1 TAP1 TAPT1 TASOR TASOR2 TBC1D32 TBC1D9 TBX3 TCAF1 TCEAL1 TCERG1 TCF12 TCF21 TCF3 TCF4 TDO2 TDRKH TDRP TEAD1 TEAD4 TECPR1 TEK TENM2 TENM4 TENT2 TENT5B TERF1 TERF2IP TES TET2 TET3 TEX14 TFAP2A TFAP2B TFB1M TFDP2 TFPI2 TFRC TGFBI TGFBR1 TGFBR3 TGIF1 TGIF2 THAP2 THBD THSD7A THUMPD3 THY1 TIA1 TIGAR TIMM10 TIMM8A TIMM8B TIMP4 TIPIN TKT TKTL1 TLCD1 TLE1 TLE4 TM2D2 TM4SF1 TM4SF18 TM7SF3 TMED4 TMED5 TMEFF2 TMEM100 TMEM123 TMEM126B TMEM131 TMEM132B TMEM132C TMEM14B TMEM163 TMEM167A TMEM169 TMEM170A TMEM170B TMEM205 TMEM220 TMEM263 TMEM267 TMEM33 TMEM40 TMEM64 TMEM68 TMEM88 TMOD2 TMTC2 TMTC3 TMX1 TMX4 TNFAIP6 TNFAIP8 TNFRSF12A TNFRSF19 TNFRSF21 TNFSF9 TNKS TNNI3 TNNT1 TNRC18 TNRC6B TNRC6C TNS1 TNS3 TOM1L1 TOMM70 TOP6BL TOX TOX3 TP53RK TPD52 TPM1 TPM2 TPM4 TPMT TPR TPST2 TRA2A TRAF3 TRIAP1 TRIB1 TRIM14 TRIM22 TRIM33 TRIM36 TRIM44 TRIM52 TRIM59 TRIM6 TRIML2 TRIO TRMT13 TRMT5 TRMT9B TRNP1 TRO TRPC4 TRPS1 TRRAP TSC22D1 TSC22D2 TSHZ1 TSLIG1 TSLIG2 TSPAN18 TSPAN2 TSPYL4 TSR1 TTBK2 TTC1 TTC28 TTC3 TTR TTYH1 TUBA1A TUBGCP4 TUG1 TULP4 TUT4 TWIST1 TXN TXNDC17 TXNDC9 TXNRD2 TYRP1 TYW5 U2AF1 UACA UBE2D3 UBE3B UBE3D UBQLN4 UBR3 UBR5 UBXN2A UCHL1 UFM1 UGCG UGGT2 UGP2 UGT8 UHRF1 ULK2 UNC5C UNC5D UNK UPP1 UQCRC2 URI1 USF3 USO1 USP11 USP24 USP28 USP3 USP30 USP32 USP34 USP42 USP44 USP47 USP53 UTP15 UVSSA UXS1 VAMP3 VAMP4 VANGL2 VASH2 VASP VAT1L VCAM1 VCAN VCL VEGFA VEGFC VEGFD VEZF1 VPS13B VPS13C VPS54 VRTN VSNL1 VTCN1 WASF1 WASF3 WDHD1 WDR1 WDR12 WDR13 WDR17 WDR33 WDR47 WIF1 WIPF1 WIPI1 WLS WNK1 WNT3 WNT5A WSB1 WSCD1 WWTR1 XKR4 XPO1 XPO4 XPR1 XRCC5 XRN1 XTBD1 YAP1 YBX3 YKT6 YLPM1 YPEL1 ZBTB10 ZBTB18 ZBTB20 ZBTB3 ZBTB35 ZBTB41 ZC2HC1A ZC3H11A ZC3H12C ZC3H7B ZC3HAV1L ZCCHC10 ZCCHC14 ZCCHC17 ZCCHC7 ZDHHC11 ZDHHC2 ZDHHC21 ZEB1 ZEB2 ZFHX3 ZFHX4 ZFP36L1 ZFP42 ZFP90 ZFPM2 ZFYVE16 ZHX1 ZIC1 ZIK1 ZKSCAN1 ZMAT1 ZMIZ1 ZMYM2 ZMYM5 ZMYM6 ZNF101 ZNF117 ZNF134 ZNF140 ZNF160 ZNF165 ZNF207 ZNF25 ZNF256 ZNF302 ZNF35 ZNF362 ZNF37A ZNF423 ZNF436 ZNF462 ZNF503 ZNF514 ZNF516 ZNF518A ZNF518B ZNF519 ZNF521 ZNF529 ZNF552 ZNF561 ZNF57 ZNF608 ZNF611 ZNF618 ZNF638 ZNF664 ZNF703 ZNF706 ZNF709 ZNF711 ZNF785 ZNF789 ZNF827 ZNF83 ZNF84 ZNF862 ZNF91 ZNRD2 ZNRF1 ZNRF2 ZNRF3 ZSWIM5 ZSWIM6 ZWILCH ZXDC
